Source: Rummagene, which extracts columns of genes from supplementary tables. Genes are given as human symbols even where the study used another organism, and not in the table's order.

Genes (341): RBM38 PPARD GDF5 ERBB2 FGF9 CDK4 EGFR PAX6 STRAP KRAS IL12B MEN1 SLC39A10 CXCL1 GHRHR HMGA2 CER1 SRF DDR1 EIF5A2 RUNX2 CRIPTO JUNB TMEM127 ARHGEF2 EREG OSR2 GNG5 PTK2B SERPINB3 CLCF1 CTSH JAG1 JTB NOTCH1 JUP ID4 ACE2 UTS2R HGS HSF1 HMOX1 TP73 FTH1 DLL1 TGFB2 TNS3 PAWR DGCR8 SRC PER2 PYCARD TERT TNMD ACE MYOCD NDRG1 NDFIP1 IL5 NUDT16 CGA LGALS3 PDCD10 ITGA2 FLCN NOS1 TPM1 RREB1 CDC73 WT1 GAREM1 LTBP3 GAS6 PTPN6 MXI1 GATA2 MDM2 FABP7 ITGB1BP1 DLL4 PDGFA CDH3 PGGT1B GLMN KCNA5 WDR77 CXCR3 BCL2L1 CD81 IHH TSC2 CXCL3 EYA1 UTS2 LRP5 RAPGEF1 STK4 SOX11 ITGB1 PRRX1 GLUL TOPORS EIF2AK1 TNK1 RPS15A CNOT8 NAP1L1 PAK1 BCL11B TLR4 LAMC1 GRK5 PDCL3 SPRY1 NACA H2AC8 CHRNA7 SLC6A4 IFT74 ZNF503 PHB2 BTN2A2 NFATC2 SSBP3 HPSE ERBB3 ITCH TMEM115 FGF5 MXD4 EGF BTG3 MAD1L1 TNFSF9 EEF1E1 CARMIL2 FOSL2 STAMBP ITGA1 BAP1 S100A13 FAS SMYD2 LIF STS PLAG1 PINX1 KLF11 NFIB HMX2 BTG2 FYRD1 NDRG2 PTK6 NOS3 PPBP ILK PDCD2 TGFBR2 GATA6 LEP CCNB1 EDN3 ETV4 FUZ RXRA CDKN3 ALDH1A2 MNAT1 RARRES1 SGK2 IRF1 BECN1 IL6 GCNT2 B4GALT7 TRIM32 MED31 PPP1R9B HNF4A FAP RARA DVL2 EGR1 ATF3 YES1 TNFRSF18 NPM1 SOS1 XRCC5 FZR1 IGFBP7 KLHL41 IKBKB STXBP4 FGF3 FGFBP1 WNT2 CNOT6 PRKD1 PTBP2 HBEGF HP1BP3 BAD TAF6 PRDX3 ENPP7 PARP10 DISP3 EMX1 NHERF1 GAL CD59 MAFG SCIN ID2 BTC PGF RBBP9 RAP1GAP TIMP1 RNF41 TNFRSF14 CTSV CDKN2B REG3G PPP2R5C HMGCR HOXD13 ICOSLG CTBP1 ADK COPS8 TICAM1 LAMB1 NOX1 NTRK2 ALOX15B IL13 HLA-A LRG1 CNBP FXN NR4A3 PTGDR2 ANXA1 JAK3 FRK PDCD5 PRKRA DNAJA2 AGTR2 GNL3 CEBPA FGF2 HDAC2 CCN1 PROK1 MFN2 FABP6 TGFBR3 RETN ST6GAL1 SGK3 DRD3 PLCD1 PPARGC1A SMAD3 NEU1 ESR2 CD24 ATOH8 RPS4X CUL2 BMPR1A ZNF335 S100A11 SHC4 ERRFI1 RARG CXCL11 RELA MELTF SERPINE2 RAB33B HIPK2 ETS1 FZD3 SPHK2 CTNNBIP1 NCK2 NMB CDKN1A FABP1 SPINT1 DRD2 ODAM HLA-E IL1B IFI30 S100A6 POR TP53 CXCL2 IFT122 CRKL PRKD2 PTPRJ CSF3 RNF10 ATF2 DDX20 KIT BAX AREG CD46 IL23R SHH MARVELD3 INSR IFNLR1 VASH2 TNFRSF1B EGR3 CAPN1 TFF1 ECM1 PRKCZ NME1 NDUFS4 ADIPOQ TGFBR1 ADAMTS8 CSK WFDC1 LHX5 IFITM1 PRKAA1 IL1A NR4A1 IRS1
Column: 13046_2018_839_MOESM1_ESM.doc-2-GENE_SYMBOL
Caption: (TCGA) database (https://gdc.cancer.gov/). The clinical information of CRC patients was listed in Additional file **1**  Table S1. Characteristics of the colorectal cancer patients analyzed in this study. Table S2. The primers used in this study. Table S3. The output of the Gene Set Enrichment Analysis. (DOC 604 kb)

Paper: PMC6098640
